Gene lists read by software from the paper's tables and supplementary files (Rummagene). Names were converted to human gene symbols, whatever the organism studied; row order is not kept.

Genes (28): KRAS UHRF2 RRM2 IGF2BP1 CDC34 CASP3 APOBEC3A HMGA1 CCR7 IGF2 ITGB3 AGO4 HRAS CCND1 NRAS NKIRAS2 IL6 E2F2 CCND2 HAS2 LIN28A RAVER2 MYC PRDM1 DICER1 HMGA2 TRIM71 NF2
Column: cimb-47-00948.nxml-Table_3-Target_Genes

Paper: PMC12651170
